Paper: PMC11222485
Gene lists read by software from the paper's tables and supplementary files (Rummagene). Names were converted to human gene symbols, whatever the organism studied; row order is not kept.

Column: 41467_2024_49953_MOESM2_ESM.pdf-19-S5; 41467_2024_49953_MOESM2_ESM.pdf-27-S5
Genes (5): RPS13, RPS19, RPS21, RPS27, RPS29

Column: 41467_2024_49953_MOESM2_ESM.pdf-19-S7; 41467_2024_49953_MOESM2_ESM.pdf-27-S7
Genes (5): HTR1E, RPS15, RPS21, RPS23, RPS29

Column: 41467_2024_49953_MOESM2_ESM.pdf-19-S9; 41467_2024_49953_MOESM2_ESM.pdf-27-S9
Genes (5): HTR1E, RPS15, RPS17, RPS23, RPS25
